Paper: PMC9686767
Gene lists read by software from the paper's tables and supplementary files (Rummagene). Names were converted to human gene symbols, whatever the organism studied; row order is not kept.

Column: antioxidants-11-02109.nxml--Genes
Caption: (QIAGEN, Germantown, MD, USA). The primers used in the real-time qRT-PCR are described in **Table 1**  Sequences of primers used for the real-time qRT-PCRAHRCYP1A1MCUPKM2LDHALDHBNRF2NQO118S rRNA
Genes (7): LDHA PKM MCU LDHB AHR NQO1 CYP1A1
